Paper: PMC13072564
Source: Rummagene, which extracts columns of genes from supplementary tables. Genes are given as human symbols even where the study used another organism, and not in the table's order.

Column: 13048_2026_2043_MOESM5_ESM.xlsx-Sheet1-GSE26712
Genes (370): ABCA8, ABLIM1, ACKR3, ACTG2, ACTR10, ADAMTS1, ADH1B, ADIRF, AEBP1, AKAP12, AKR7A2, ALDH1A1, AMIGO2, ANK2, APOD, APOE, ARF4, ARL3, ARMCX1, ASPN, ATF3, ATG5, ATP6V0D1, ATP8B1, BAG2, BAMBI, BNIP3, BNIP3L, BTG1, C11orf58, C1D, C1QBP, C1R, C1S, C7, CAMK2N1, CAPZA2, CAV1, CAV2, CBX1, CCN1, CCN2, CCNG1, CCNI, CD1A, CD55, CD99, CDKN1B, CDKN1C, CES3, CETN3, CFAP20, CFB, CFD, CFDP1, CFH, CHI3L1, CHMP2B, CHRDL1, CIRBP, CITED2, CLDN10, CLEC2B, CNN1, CNN3, COL14A1, COL15A1, COL3A1, COL6A1, COL6A2, COPS4, COX7A1, CREM, CRISPLD2, CRYAB, CTNNAL1, CXCL14, CXCL2, CYP1A2, CYP3A4, DAD1, DCLRE1C, DCN, DDIT4, DDX11, DDX3X, DES, DIP2A, DIRAS3, DLD, DLK1, DMD, DNAJA2, DNAJB1, DNAJB9, DNASE2, DPYSL2, DSE, DSTN, DUSP1, DUSP5, EFEMP1, EGR3, EID1, EIF1, EIF1B, EIF2S3, EIF3F, EMILIN1, EMP1, ENPP2, EPS8, ERBIN, ERGIC2, FAM3C, FBXL5, FBXW12, FERMT2, FHL1, FHL2, FILIP1L, FOLR1, FOS, FOSB, FOXL2, FOXN3, FXYD1, FXYD6, GABARAPL2, GADD45B, GALC, GCC2, GEM, GHR, GJA1, GLP1R, GNG11, GPNMB, GPRASP1, GPX3, GRAMD2B, GSTM3, GTF2H3, HAT1, HAUS2, HBB, HEBP1, HGH1, HINT1, HNF1B, HNRNPA0, HTR3A, HTRA1, ID1, ID2, ID3, IFI27, IGFBP2, IGFBP4, IGFBP6, IGFBP7, ILF2, IMPA2, IRS1, ISCU, ISG15, ISLR, ITM2A, ITPR1, JUNB, JUND, KLF10, KLF2, KLHDC2, KLHL24, LAMB1, LAP3, LCN2, LHFPL6, LMOD1, LOXL1, LRRC40, LTBP3, LTBP4, LUM, LXN, LY96, MAP1B, MAP3K19, MCFD2, MED28, MEOX1, METAP2, MFAP5, MGP, MLPH, MMADHC, MTMR6, MUC16, MYC, MYL9, MYLK, MYO1C, MZT2B, NAMPT, NAP1L3, NDN, NDUFS4, NEDD9, NFE2L2, NFIL3, NFU1, NID1, NPTN, NR2F1, NR4A2, OAS1, OASL, OAT, OPHN1, OSR2, OSTM1, PALLD, PCMT1, PDGFC, PDGFD, PDGFRA, PDGFRL, PDLIM3, PDLIM4, PDZRN3, PEG3, PELO, PGK1, PHLDA1, PJA2, PKD2, PLCD1, PLEKHA5, PLIN2, PLK2, PLPP3, PLS3, PMP22, PNMA1, POLR1B, POLR1D, POLR2E, PPP2R5C, PRDX4, PRKAR1A, PRKAR2A, PRKAR2B, PROS1, PRR11, PSAP, PSMA3, PSMB1, PSMB4, PSMC6, PTGIS, RAB1A, RABAC1, RARRES2, RBM12, RBM3, RECK, REV1, RGS2, RHOA, RHOB, RIN2, RNASE4, RNF11, RPL36AL, RSL24D1, RTN4, RWDD1, S100A10, SAMM50, SCD5, SDC2, SEC23IP, SEC24B, SELENOT, SERINC1, SERPINF1, SERPING1, SFRP4, SGCE, SGK1, SH2B2, SIK1, SLC19A2, SLC30A5, SLC35E1, SLC38A2, SLC39A6, SLK, SMNDC1, SNAI2, SNRPD1, SNX2, SNX7, SORBS1, SPARC, SPARCL1, SPDEF, SPG21, SRGN, SRPX, SST, ST13, STAR, SUCLA2, SVIL, SYPL1, TAF7, TAGLN, TAOK1, TBC1D9, TBL1XR1, TBPL1, TCEAL2, TCEAL4, TCEAL9, TCF21, TGFBR3, TIMP3, TLE4, TM9SF2, TMEM176B, TMEM45A, TMEM50B, TMPRSS3, TOB1, TPM1, TPM2, TPM4, TRA2B, TSC22D1, TSPAN8, TSPYL1, TSR1, TUBB2A, TUBB6, TXNDC15, UAP1, UBE2E3, UBQLN2, UBQLN4, UFSP2, UNC50, UQCRC2, USP34, UTP18, VCAM1, VIM, VWF, WFDC2, WNT10B, WTAP, XRCC2, YWHAE, ZFPM2, ZFYVE16, ZNF160, ZNF611, ZNF721, ZNHIT3

Column: 13048_2026_2043_MOESM5_ESM.xlsx-Sheet1-Only_GSE26712
Genes (269): ABLIM1, ACKR3, ACTR10, ADAMTS1, ADIRF, AKR7A2, ALDH1A1, AMIGO2, APOE, ARF4, ARL3, ARMCX1, ATF3, ATG5, ATP6V0D1, ATP8B1, BAG2, BAMBI, BNIP3, BNIP3L, BTG1, C11orf58, C1D, C1QBP, C1R, C1S, CAMK2N1, CAPZA2, CAV1, CAV2, CCN1, CCN2, CCNG1, CCNI, CD99, CDKN1B, CDKN1C, CES3, CETN3, CFAP20, CFD, CFDP1, CFH, CHMP2B, CIRBP, CITED2, CNN3, COPS4, COX7A1, CREM, CTNNAL1, CXCL14, CYP3A4, DAD1, DCLRE1C, DDIT4, DDX11, DDX3X, DIP2A, DLD, DLK1, DMD, DNAJA2, DNAJB1, DNAJB9, DNASE2, DPYSL2, DSTN, DUSP1, DUSP5, EFEMP1, EID1, EIF1B, EIF2S3, EIF3F, ENPP2, EPS8, ERBIN, ERGIC2, FAM3C, FBXL5, FBXW12, FERMT2, FHL1, FHL2, FOLR1, FOS, FOXN3, FXYD1, FXYD6, GABARAPL2, GADD45B, GALC, GCC2, GLP1R, GPNMB, GPX3, GRAMD2B, GSTM3, GTF2H3, HAT1, HAUS2, HEBP1, HGH1, HINT1, HNF1B, HNRNPA0, ID1, ID2, IGFBP2, IGFBP6, IGFBP7, ILF2, IMPA2, IRS1, ISCU, ISLR, ITM2A, ITPR1, JUNB, JUND, KLF10, KLHDC2, KLHL24, LAP3, LHFPL6, LRRC40, LTBP3, LUM, LXN, LY96, MCFD2, MED28, METAP2, MFAP5, MGP, MLPH, MMADHC, MTMR6, MUC16, MYC, MYL9, MYO1C, NAMPT, NDN, NDUFS4, NFIL3, NFU1, NPTN, NR4A2, OAS1, OASL, OAT, OSR2, OSTM1, PCMT1, PDGFC, PDGFRL, PDLIM4, PELO, PGK1, PHLDA1, PJA2, PKD2, PLCD1, PLEKHA5, PLIN2, PLK2, PLPP3, PLS3, PNMA1, POLR1B, POLR1D, POLR2E, PPP2R5C, PRDX4, PRKAR1A, PRKAR2A, PRKAR2B, PROS1, PRR11, PSAP, PSMA3, PSMB1, PSMB4, PSMC6, RAB1A, RABAC1, RBM12, RBM3, REV1, RGS2, RHOA, RHOB, RIN2, RNASE4, RNF11, RPL36AL, RSL24D1, RTN4, RWDD1, SAMM50, SCD5, SEC23IP, SEC24B, SELENOT, SERINC1, SERPINF1, SERPING1, SGCE, SGK1, SH2B2, SIK1, SLC19A2, SLC30A5, SLC35E1, SLC39A6, SLK, SMNDC1, SNRPD1, SNX2, SNX7, SPARCL1, SPG21, SRGN, SST, ST13, SYPL1, TAF7, TAGLN, TAOK1, TBC1D9, TBL1XR1, TBPL1, TCEAL2, TCEAL4, TCEAL9, TGFBR3, TLE4, TM9SF2, TMEM176B, TMEM50B, TMPRSS3, TOB1, TPM1, TRA2B, TSPAN8, TSPYL1, TSR1, TXNDC15, UAP1, UBE2E3, UBQLN2, UBQLN4, UFSP2, UNC50, UQCRC2, USP34, UTP18, VCAM1, WNT10B, WTAP, XRCC2, YWHAE, ZFYVE16, ZNF160, ZNF611, ZNF721, ZNHIT3
